Gene lists read by software from the paper's tables and supplementary files (Rummagene). Names were converted to human gene symbols, whatever the organism studied; row order is not kept.

Genes (5): SLC10A2, NR0B2, CYP7A1, KLB, FGFR4
Column: v1.xml-Table_II-Gene

Paper: PMC3109206
